Source: Rummagene, which extracts columns of genes from supplementary tables. Genes are given as human symbols even where the study used another organism, and not in the table's order.

Genes (5): GAPDH, HMOX1, IL6, OSGIN1, PTGS2
Column: 12896_2024_Article_890.nxml-Table_1-Target_mRNA

Paper: PMC11411751
